Source: Rummagene, which extracts columns of genes from supplementary tables. Genes are given as human symbols even where the study used another organism, and not in the table's order.

Genes (34): CENPX, C6orf47, C9, F3, CLIC1, C6, C3, C7, NDUFA2, C5, ARHGEF15, WHR1, C2, F9, MAB21L3, MSH5, DIO2, GPANK1, DIO3, F2, C4A, ACKR2, C12orf57, F11, ATP5PF, PLEKHM1, ENPP3, F10, F7, BAG6, UBA7, F8, F5, CD80
Column: pone.0160489.s002.xlsx-IDH1_mixture_calculation_fig8-Unnamed_0; pone.0160489.s003.xlsx-IDH1_mixture_calculation_fig8-Well_position
Caption: of the seq-mut DNA samples were distributed in the positive range (Fig 5C and **S2 File**)  The raw data for the calculation of HRM-MIs using IDH1 mutant and wildtype samples.The 384 HRM-MIs were calculated by the duplicate HRM results of the 79 IDH1-mutant and 113 wildtype DNA samples.(XLSX)  Click here for additional data file

Genes (32): C6, C4A, CD80, ATP5PF, GPANK1, CENPX, C6orf47, MAB21L3, DIO3, BAG6, C12orf57, CLIC1, C3, NDUFA2, C5, MSH5, C9, ACKR2, F3, C2, F11, ARHGEF15, F10, F5, UBA7, ENPP3, C7, F2, F7, F8, F9, DIO2
Column: pone.0160489.s002.xlsx-BRAF_calculate_fig9c-Well

Genes (31): F9, ATP5PF, C7, C9, C6orf47, C12orf57, NDUFA2, F7, CENPX, F3, ARHGEF15, ACKR2, F10, BAG6, CLIC1, C5, F8, ENPP3, UBA7, DIO3, C3, C4A, MAB21L3, C6, CD80, F11, C2, GPANK1, DIO2, F5, F2
Column: pone.0160489.s004.xlsx-suplemental_file_4-Well_position
Caption: further revealed a clear discrimination between the mutant and wild-type samples (Fig 9C and **S4 File**)  The raw data for the calculation of HRM-MIs using BRAFV600E mutant and wildtype samples.The 104 HRM-MIs were calculated by the duplicate HRM results of the 15 BRAF-mutant and 37 wildtype DNA samples.(XLSX)  Click here for additional data file

Paper: PMC4987040
